Paper: PMC13507625 (part 1 of 2)
Source: Rummagene, which extracts columns of genes from supplementary tables. Genes are given as human symbols even where the study used another organism, and not in the table's order.

Column: ART-78-1961-s001.pdf-4-FNTA
Genes (31): PUF60, SRSF7, DEFA3, CCL23, TIGAR, PLA2G2A, GLIPR2, S100A12, OAF, CLIC2, CBLN4, IL18, SRSF6, LILRB2, MCL1, SCLY, CDCP1, GBP1, PGLYRP2, NAGK, CHAD, C5, KYNU, TNFAIP6, MFAP5, VAT1, THOP1, CXCL13, RHOB, GOLM1, CCN1

Column: ART-78-1961-s001.pdf-11-ITIH3
Genes (29): SHBG, ISG15, IL3, ATXN3, CHL1, EWSR1, LCN8, ESPN, VEGFA, TFPI, CUL3, KIF3A, IDO1, NRG1, MIA, SPON2, CD5L, IVD, C3, RPRD1B, ACE, PYGL, FGL1, BAGE3, ETV2, YBX1, GRN, PDE4C, EDEM2

Column: ART-78-1961-s001.pdf-16-LG3BP
Genes (28): TCEAL1, TCEA2, UBE2H, OSTF1, LOXL3, FKBP5, CBX3, NFIA, DLL1, SLIT3, IL22RA2, ASPN, ECM1, RAB1A, CD8A, ELP1, PFDN5, HHIP, LRFN4, FCN2, LRRC4, MREG, OCRL, PPIH, OMD, CHFR, IL6, FEV

Column: ART-78-1961-s001.pdf-17-CXCL16_soluble
Genes (30): PNP, UBL5, EED, SGK3, SSB, LY86, PTGFRN, TACC3, TIMP1, PFDN2, GREM1, RAC3, PCSK9, KCTD6, PPTC7, GLCE, CRADD, NXT2, PGLYRP4, SERPINA5, IRF5, ART4, SNF8, CRP, PSAP, DEPP1, RAB31, GIPC2, CDKL2, DMC1

Column: ART-78-1961-s001.pdf-20-IFN-b
Genes (27): PRPF18, LRRC4C, PTGR2, CXCL5, CSF1, PRRT2, GPI, BLOC1S1, IBSP, SPARC, PNP, GAS2, ZHX2, SIAH1, CD14, ADA2, MMP16, ACYP1, AP4M1, RELN, NSF, SYF2, ADM2, JAM2, MMP8, UBE2Z, NAP1L4

Column: ART-78-1961-s001.pdf-28-CAD17
Genes (29): CD109, OLFM2, RFK, VEGFA, NTM, CLIC2, SFTPD, CHI3L1, IGFBP5, EBI3, OGFR, CAPS2, THBS2, TIMD4, RDH16, NUDT5, C1QL2, CD177, HRG, CCN1, YBX1, RFX5, GBP1, MRE11, C3, FCN2, IGFALS, CPTP, CHAD

Column: ART-78-1961-s001.pdf-30-LG3BP
Genes (31): CHP1, SPON2, ZC4H2, HYAL1, IL6R, ARF3, TMX3, SPRN, PLOD2, UBE2Z, TPST1, BAG1, CEL, AOC3, ICOSLG, STAT1, SGK1, CELA1, PGLYRP1, RGMA, LOXL3, EFNB1, RP2, KYNU, EDA, CD72, MCTS1, CD209, PSAP, DCC, SMOC1

Column: ART-78-1961-s001.pdf-33-GBRL1
Genes (29): SFRP4, STK17B, NOTUM, PCSK2, S100A11, CTAG1A, PLAAT4, PIM1, CXCL5, CILP2, EGFL6, CD5L, TAPBP, OPCML, CSF1, SRA1, IGFBP4, VSTM1, VMAC, FNTA, HMGB1, MYL4, GPR37, CTRB2, SRSF7, HIPK3, ITPK1, CXCL9, HSPA9

Column: ART-78-1961-s001.pdf-36-RL12
Genes (28): REEP2, HAVCR2, XRCC4, IL6, FCN2, TBCA, ENTPD1, NDST1, DHFR, SNF8, MYOM2, HYPK, ZNRF3, BLOC1S1, DPH7, ECM1, DPEP2, NAT14, TEC, ARL11, MMP9, ASGR1, CTSE, LAMA4, ICOSLG, CGB2, COQ9, PFDN2

Column: ART-78-1961-s001.pdf-41-RAB1A
Genes (27): CD300LG, PSMG2, EMG1, CNGB1, MMP13, STK17B, SMPDL3A, GCH1, UBAC1, GIPC2, SNX3, SKP1, THYN1, C6, REPS2, SDSL, FAM20C, PPIC, POLI, AGGF1, IL36R, ATAD1, TTC36, C1orf116, EVI2A, SLPI, FGF16

Column: ART-78-1961-s001.pdf-43-CRLD2
Genes (28): ADM2, CBR4, S100A6, SUPT20H, MXRA7, TMED9, MAEA, TNFRSF11B, PSG3, ACSS2, BMP10, P3H1, TCL1A, SHBG, S100A2, RAB32, MTMR6, CPN2, TCEA1, NCKAP1, HAO1, NET1, GDF11, CD1B, DPYS, GDF10, CUTA, NTM

Column: ART-78-1961-s001.pdf-44-AGRF2
Genes (29): IDI2, SMR3A, HCCS, MED4, SMPD1, NRP1, MMP16, GATM, NEU1, KHK, EZH2, FSTL4, PNKP, NUBP1, IQCF1, BCL2, PGP, KAT5, GIPC1, MRPL58, CLIC3, NPDC1, SUOX, WNT3A, IL3, CRIPT, RPS6KA3, EPHA6, EHBP1

Column: ART-78-1961-s001.pdf-47-WDR18
Genes (32): PRG4, ORC6, GMPPA, FOXP1, BDH2, CEBPB, DECR1, CFHR3, ACBD6, OLIG1, COCH, DPP7, GFER, CCL15, RGS5, SCFD1, CUTC, TNFSF12, OTC, FCN1, IRF2, EHD4, ABL2, COQ8B, GPI, TADA3, NFIA, LRRC4C, KDM1A, SAR1A, CD79A, CRTAM

Column: ART-78-1961-s001.pdf-48-CGBP1
Genes (31): AHCY, MIOX, TES, PARVA, UBE2A, DMC1, HMGN1, BEX2, RSPO3, TPP2, IMPA2, NKD2, BLVRB, DDI2, CEBPG, EIF3M, SYF2, EXTL2, POLR2I, CRADD, EED, GMEB2, GOSR1, TPT1, SDC3, GAA, ANXA13, SSR1, BRD2, PPIB, NFASC

Column: ART-78-1961-s001.pdf-49-CX6A2
Genes (27): SOST, SMIM3, SLC12A7, IER2, CETP, SAP30, CCL5, ISG15, TACC3, ST6GAL1, LMO3, IL17F, BPHL, UBL3, TIFA, PHF3, HNF4A, KLRF1, PENK, IRF8, SIRT2, RAC3, PSME3, TIGIT, RP9, VOPP1, HNRNPD

Column: ART-78-1961-s001.pdf-51-MCE1
Genes (27): SOX6, PALS1, MLANA, PTK2, CPT1B, MTAP, CD8A, CFDP1, DRC10, IKBKB, RIC3, TCEA3, PALMD, SIRT5, RAB1B, GRHPR, SAXO6, FLI1, STK17B, SSRP1, IER3, ACVRL1, KLF9, COPE, SLBP, TNS2, CD37

Column: ART-78-1961-s001.pdf-54-R3GEF
Genes (28): IFNLR1, RBKS, EDDM3A, ICAM4, FRG1, STAT3, VPS29, C3, PTGR1, PLS3, HNRNPM, BPNT1, LRFN4, PTPRJ, PRDX4, ARRB1, NELFE, SLIT3, RBM24, UPP1, GP1BA, SENP7, GCNT4, ICA1, RAB3C, PGLYRP4, CPNE7, IRF4

Column: ART-78-1961-s001.pdf-55-SNX1
Genes (28): BPIFA1, DUT, JMJD6, SFRP4, CASQ1, BLK, HMGB3, BGN, RFFL, CCL13, SAR1B, CSDE1, CHKB, SEMA6C, FOLR2, UCN3, EPHA4, STAT6, SATB1, NAP1L4, ROR1, MSRB2, MITD1, DTX3L, ATE1, PRRT2, OTX2, AAMDC

Column: ART-78-1961-s001.pdf-57-GST_M1-1
Genes (31): PDE5A, SOD3, CDC25B, MYL6B, LCTL, RGS18, BCCIP, ETHE1, OBP2B, M1AP, MRI1, KIAA0040, PBRM1, ADAM7, MFN1, CD22, MKX, SPTLC2, MILR1, CINP, CD3E, LY86, FZD9, NARF, ARL4D, PHEX, SF3B6, TBP, CD226, MBD4, TRA2B

Column: ART-78-1961-s001.pdf-58-b-ECGF
Genes (28): CFHR4, HSPB6, TCEAL1, CD300E, CALCR, FTMT, CNPY4, PATE1, PIN1, DKK2, LRP4, IL5, STMN3, DYRK3, MFAP1, G6PD, PTPA, DDX1, NR5A2, STAB1, OXSR1, AHSA1, ALK, ELP1, SCRN3, UBTD2, AGR3, RIC8A

Column: ART-78-1961-s001.pdf-60-HTAI2
Genes (27): RTN1, GPHA2, MUCL1, MTMR7, HID1, DNM2, DSC3, BPNT2, IL32, RFC4, LILRB1, RTP4, STK16, CCL19, CLIC4, PDE4C, DPP10, PCSK9, CRNN, HTRA2, TIMP3, MUSK, IL2, ABCF3, PABPC5, CDCP1, CCT5

Column: ART-78-1961-s001.pdf-61-Calpain_I
Genes (27): SEPTIN1, DNPH1, PALM, PQBP1, ROR1, MFGE8, SLC14A1, SFXN5, ALCAM, OIT3, BTNL3, CDYL2, PLEK, GSC2, ATF5, NRP1, NSUN6, SMNDC1, PAX8, DSCC1, FAM3B, SERPINF1, LRFN1, AFP, TUFT1, S100A4, SDHB

Column: ART-78-1961-s001.pdf-70-Glyoxalase_I
Genes (33): LILRB2, CLIC3, HCCS, RIC8A, CRYL1, PHB2, GAA, ARL8A, AIF1, ITM2B, NUP35, GDF15, MARCO, ASAH2, CHI3L1, SET, NTM, CELA2A, ITIH5, MFAP2, MPP7, ITPK1, SPINT1, PTGES2, EGFL6, REEP2, IGFBP6, PTN, NCAM1, MMP13, EHBP1, RGMB, UBA3

Column: ART-78-1961-s001.pdf-73-Galectin-7
Genes (27): LAMA4, NAT14, FTMT, LOXL3, LAMA3, C3, CD14, PLOD3, NADK, XBP1, GSPT2, CELA1, GMPPA, CFHR2, OBP2B, CDCP1, BDNF, TPP2, TPST1, CDSN, C2, TPPP3, GP5, PGLYRP1, PSAP, MYBPH, ADA2

Column: ART-78-1961-s001.pdf-75-ST4S6
Genes (27): PSG3, ZC4H2, UST, C6, ENOX2, IL10, PIGR, NELFA, FJX1, IRF4, ACP5, CD72, SAP18, DTX3L, VCX, SPINT2, IL6, HNRNPD, LRP1, SDHB, EBI3, OLFM2, RIOX2, NDRG3, EMG1, DPP8, RNF25

Column: ART-78-1961-s001.pdf-83-Table_7A
Genes (66): CD4, RBMS1, NKG7, AMIGO2, FMO5, RNASE3, ACSL1, PSMD1, CD1C, TBC1D9, ASPH, CCND3, GGTA1, LDHA, DPEP2, PID1, PFKP, PTTG1, MCTP2, CLEC17A, DYSF, FAM89A, PKM, MKI67, ULK2, DEK, LAIR1, ADCY3, BAIAP2, PTPN2, TRIM25, NHS, GCLM, AK4, KCTD14, MS4A4A, RNASE2, BATF, DNAJC25-GNG10, CPAMD8, DHCR24, CENPF, RTN1, GNG10, FNDC3B, BIRC5, TMEM154, ENO1, CDIP1, EEPD1, MT2A, PLAC8, SH3PXD2B, IFI27, FLVCR2, ADGRE3, RAB37, RGL1, TSPAN32, CBX7, SEC24D, HLX, SLC39A8, ZDHHC1, AGFG1, CACNA2D3

Column: ART-78-1961-s001.pdf-84-OGFRL1
Genes (66): CALM3, PPM1H, CTSB, NDUFV2, ALCAM, GAPDH, ATP6V1C1, ACTB, MAP3K6, CYBRD1, FCGR1A, TMEM243, KREMEN1, KLF12, BEX3, STAT3, COPG1, GSR, PDGFC, S100A8, CLMB, EIF4G1, DAB2, TMED8, TK1, HOXA10, RPGRIP1, CEACAM19, THG1L, ANGPT1, ELK3, RBM47, CYRIB, SLC1A3, SQOR, SNED1, TPM4, CD63, JAK3, CD244, ACSM3, FDFT1, ZNF736, CLU, S100A9, TPPP3, UBE2K, OLIG1, TNFSF8, NUCB2, ITGB7, LRP8, SLCO4A1, CYP27A1, UBE2F, CAMK1, COQ8A, AKR1B1, LGALS1, SH3GLB1, PCLAF, TBC1D22B, GAS2L1, PHC2, IRF4, MANF

Column: ART-78-1961-s001.pdf-85-RAB13
Genes (64): ADAM9, HNRNPA2B1, CASS4, SNTB1, PLD4, RFC3, ST20-MTHFS, CASP7, P4HB, SEC61A1, GAPT, ABAT, CWF19L2, SSBP2, FERMT3, TROAP, IFITM3, NCOA7, FZD5, CD37, CTSF, TIGD3, CEP55, FLOT1, SRGAP3, SVIP, PIM1, PDCD4, FCER1A, PLCB1, PTPA, FABP5, TGIF2-RAB5IF, CHCHD7, TCN2, CFL1, MCEMP1, IFITM1, SRP54, IGFBP7, CCDC170, APOLD1, FKBP5, ZNF395, IDH1, MIS18A, TRMT6, SLC37A2, ATP11C, FGFBP2, HNMT, ZBTB4, SESN3, CDC20, CD163, GHRL, H2AJ, GAS6, DNAJB11, ITGA1, HP, ATG16L2, WDR91, BMAL2

Column: ART-78-1961-s001.pdf-86-CCDC18-AS1
Genes (62): NT5DC1, GK, MYL6B, NDUFB9, SP100, RPH3A, PTGS1, SLC29A1, IFI6, MERTK, TDP1, FBXO6, GRB2, TOP2A, TMEM150A, KLHDC8B, TPCN1, ADAMTS5, PLIN3, TTYH2, ASGR2, MYD88, PPOX, PPARG, KCNK6, CD300LF, FAM20C, WLS, IL1R2, SPTLC2, XBP1, NACC1, FPR2, PELI3, MBOAT2, CHTF18, OLFM1, RFXANK, PSMB2, SNX29, C1QB, ARF4, POMP, DSE, LRRC36, SMIM48, ASB13, CPQ, KLHL2, INPP5D, SEZ6L, NIBAN1, MANBA, CSF3R, MT1F, SRSF8, ARAP3, HPRT1, PSMA7, NEURL1, LILRB4, SEL1L3

Column: ART-78-1961-s001.pdf-87-ZNF33B
Genes (58): GNB1, TXN, RASSF1, PLSCR1, C11orf21, S100Z, CD38, THAP11, PSME3, ARHGEF40, SIRPD, KLHDC7B, ACSL3, DCUN1D4, CTSD, FAM43A, SOWAHC, TCP11L2, SIPA1L2, FAM20A, XYLT1, NEMP1, FCGRT, ENHO, GPC4, PDE4D, GGH, IMPDH2, FAAH, NT5C2, RAB4A, CEP126, RAB5IF, PTGDR2, NDRG2, CYP19A1, RIPOR2, VAMP5, HNRNPAB, CROCC2, NOL10, RASL10A, SIGLEC1, SLC24A4, COPB1, NAAA, ZNF548, RFX3, DIP2A, MTURN, MPP1, RNF125, C1QC, PSMA3, GM2A, SERPING1, CLTC, GRB10

Column: ART-78-1961-s001.pdf-88-ACTR2
Genes (61): MB21D2, STAU1, PAQR7, LRG1, C1QA, LSM8, TYMP, KIF22, STON2, NAP1L1, BAZ1A, ACLY, ZDHHC20, RAB6A, RNASE1, LAP3, ACTR10, KDELR2, IFI16, SRI, RAC1, SPSB1, EDNRB, RELL1, ACYP2, TYSND1, RASA2, SEC61B, MTHFD2, PARP9, PTPN4, MFGE8, EPSTI1, TMOD2, ALDH18A1, CST7, MS4A14, JAML, MYCL, CAPN1, ACVRL1, CAMK1D, GSTO1, TMEM67, LETMD1, RBM6, PXK, DNAAF4, FAM124A, CCNB2, CYSLTR2, ABTB1, TSPAN3, MAPK14, TBC1D14, PPIB, EEF2, CLEC4A, ZC2HC1A, STK17A, NEDD9

Column: ART-78-1961-s001.pdf-89-DTX3L
Genes (60): SRSF3, DRAM1, NDUFA7, SWAP70, HNRNPD, TRIT1, CHMP2A, ZG16B, SLC18B1, RNF24, PHF20, CHSY1, GGT7, MT1X, F5, MTHFS, LMNB1, ADAR, LMO7, RSRP1, MAP3K7CL, ATP6V1A, CTNNA1, KIAA1958, PCDHGB6, FAM110A, NUDT16, PYM1, TDRD9, GNLY, HOXA9, CYP2S1, GCLC, CARS1, WASF1, TRIP12, CNFN, SOX4, ARCN1, ANXA4, SOCS3, LPAR6, GALM, UBA1, DST, TOB2, NACC2, NLRC5, SRGAP1, XPNPEP1, ACACB, FMN1, CTSA, GPD2, ADGRD1, FYRD1, DLGAP5, OXER1, KCNH3, SLC26A8

Column: ART-78-1961-s001.pdf-90-BBS1
Genes (66): TMEM106A, GART, DPM1, TMEM167A, INKA2, CBX3, SHFL, COX20, PSMD14, SPATS2L, GPR155, TLR3, NUPR1, ZNF33A, FBXO9, ATP8A1, DELE1, SC5D, FAM241A, CEMIP2, ZNF584, CMTM2, CSMD1, TMEM8B, CRTAP, TENT5B, IL4R, PSMC2, EIF4G3, EPHX1, PTP4A3, EXOC6, PPFIBP2, MOB1A, ARHGEF10L, IFI44L, LHFPL2, GLUL, STOM, PDE7B, PLEKHG3, CACUL1, ACOX2, HIP1, CFAP44, HGSNAT, CTSL, SRPK1, PGD, LIMK2, STAP1, GFPT1, ALOX15B, NFIL3, MRFAP1L2, PHACTR2, SQLE, RETN, ITGA4, ANXA2, AASS, ACCS, AMT, PEA15, FYB1, LARS2

Column: ART-78-1961-s001.pdf-91-LINC01089
Genes (58): VCAN, UBE2L3, HMGN2, HSPB1, SH3PXD2A, SMIM10, NME1-NME2, ZNF266, LSM11, COX8A, SEC31A, SNX10, ENPP2, C16orf54, AFF1, ADGRA2, SAP30, LTBR, GCA, CRLS1, IFITM2, NEDD4L, GCNT1, ATP5F1C, ATG4B, RAD23B, CKAP4, PSMD11, TGFBI, SENP7, SULF2, MSLN, HACD4, SCD, FGD6, IRAG2, CYB5R5, RASAL2, IQCK, ORC6, SYTL3, EIF4EBP3, PRMT9, FAM229A, CDC42EP1, R3HDM4, PSAT1, CNIH4, TBC1D10A, NACA2, LGALS2, ZSCAN9, CREG1, OSGEPL1, PF4, S100A12, B4GALT5, SNX6

Column: ART-78-1961-s001.pdf-92-HSPA4
Genes (64): SDC4, ZCCHC2, TOP1, MATR3, DYRK1B, VPS9D1, CHRAC1, HMGB2, MEGF6, PSMD13, JUP, PGAP1, RO60, CDKN3, SRPK2, CALM1, GNB4, TCP1, ITGAM, ACER3, SCARB2, THAP9, SLC35B1, NEDD8-MDP1, SORT1, TRAPPC6A, PSMA4, FAN1, MYL12B, APOBEC3A, BLVRA, SLC12A4, ATP5MC3, CAVIN3, WDFY2, ARL4A, GPATCH1, ATOH8, RAB31, PNMA5, DNAJC15, RASA4, KLC1, PDIA3, MYL12A, METTL25, ZFAT, NME1, SLPI, PNISR, SSB, S1PR3, CHAF1A, PTK2B, SLC39A11, CES1, EIF2AK2, MRI1, SCARB1, CXCL9, IL1RAPL1, MVP, TOE1, GARS1

Column: ART-78-1961-s001.pdf-93-ARL14EP
Genes (62): ZBTB16, MCM7, ZNF808, RYR1, NDRG1, TMT1B, UBE2J1, LIMS1, SLC2A11, NDUFB8, ZNF581, EPHA1, PMP22, ETFB, DBI, DDX60L, RRBP1, ACAT1, APBA1, ADM, SPC24, CCR1, BICC1, NDST2, ITGA7, PRKCA, ZNF358, SF3A1, CR1, TFG, GTF3C6, INCA1, TIMP1, TM6SF1, AOAH, CDH23, DENND11, PCED1B, PGAM1, PLIN2, SLC27A1, RHOBTB3, LYNX1, TMEM168, ZNF611, BCL11A, IL11RA, SBNO2, CLEC5A, DRAM2, ZNF862, CC2D2A, ATP5F1B, RBP4, SAMD3, CXCL11, SMIM15, TNFRSF8, TFAP4, CLIC1, FPR1, WDR1

Column: ART-78-1961-s001.pdf-94-NECAB3
Genes (56): SORL1, LIPN, MXD1, TMEM43, NUF2, ISY1, ZNF169, PARP2, ZNF182, STARD3NL, GRK3, PHF21A, IFI35, TPX2, ISG15, GARRE1, SRP19, CMPK2, VASH1, MPO, LSP1, CD2BP2, SLC2A8, TAP1, GIPC1, NPIPA7, HSD3B7, PARP11, ZNF770, MX1, ELANE, TIFA, CDK10, NLRP1, COPA, CBFA2T3, CDCA5, HDGFL3, TRIM66, CUEDC2, ELOC, ERI1, ZNF689, RXRA, METTL9, STAC, CCSAP, SNF8, SFT2D1, CXCR2, KIAA0040, TRERF1, ARSG, APOL1, NMI, VPS29

Column: ART-78-1961-s001.pdf-95-CALR
Genes (58): BOLA3, UFD1, RTN4, H2AZ2, POLI, TNIP2, ZNF783, OGT, ZFHX3, PALM2AKAP2, CLK4, NAPA, KBTBD11, DDX60, TTL, ATF6, TRIM7, SPN, SEMA6C, GPI, MAGEH1, EMILIN1, KIZ, TEC, RSAD2, LRRC59, IL10, ERV3-1, P4HA1, NFATC2IP, CHST7, VIPR1, DAGLA, ADGRV1, ARF3, IFI44, PABPC3, ERO1A, ACTG1, GATM, PPFIA4, ITPKB, GLIPR2, DCTN1, NOP53, EFNB1, ARHGAP18, DUSP22, OAS2, ITFG2, ALKBH2, CFH, SPIN3, RHOA, KDELR3, ORAI2, MCM5, CKAP2

Column: ART-78-1961-s001.pdf-96-DGKG
Genes (60): TBC1D10C, SGTB, XRN1, ZNF823, CDC73, HRH2, YARS1, DEFB1, NEXN, PGK1, RAB7A, UBE2D4, CLEC10A, PCCA, PTGIR, APOL2, REPIN1, CPEB4, KLRD1, LKAAEAR1, DHCR7, F11R, TLE1, MAP4K1, SERPINF1, SERPINB1, TTC3, PSMA1, IMMP2L, TESPA1, H1-2, SEPTIN4, IFIT3, BLM, RAB11FIP5, WDPCP, CD2AP, KCTD15, ANKMY1, TMEM120B, CFAP119, ZNG1A, CPVL, SMAD1, NDC1, EIF3I, CUL1, PSPC1, BLOC1S1, RPS6KA5, GSDMD, ZMYM6, DZIP3, CD200R1, CTTNBP2, TXNDC16, NUMB, TIPE3, RGS12, SREBF2

Column: ART-78-1961-s001.pdf-97-HCFC1
Genes (63): RHOG, OASL, TOB1, TUT7, CAMKK2, MRPS7, ZNF671, IER5L, ATP6V1E1, PSMA5, NUP107, ST6GALNAC2, CREBZF, ACAP1, SLMAP, CPNE5, RRAGA, RNPC3, FBXL16, CDK1, EBI3, MED16, SYT11, GRK5, ITPKC, PSMD6, FOXO1, IL15RA, SSR4, C2orf92, ITGB3, FRY, EFNA2, GMPR, DNAJC3, PROB1, ISG20, MRC1, CLEC12B, LY6E, NOXA1, ZNF764, CCDC191, SPINT2, MYOF, TPST2, STAT1, SGF29, RASL11A, SPRY2, ZNF664, CD82, PRPS2, LYPD2, LYNX1-SLURP2, TRNP1, DYNLRB1, LUC7L3, TIMP2, PCMTD1, ZNF600, IDE, MT1E

Column: ART-78-1961-s001.pdf-98-BCL2A1
Genes (61): ZBED3, PRSS21, CBR1, FCGBP, HPR, LGALS3BP, RHBDD3, PDE3B, IP6K2, TMEM126A, TSPAN17, USP6NL, S100A6, IFNAR2-IL10RB, AZU1, RAB40B, TRIM22, CXCL10, PARP14, TMC8, ZNF710, FKBP15, UPP1, PSTPIP2, OXA1L, CDC6, YPEL3, ARMH1, BCL2L12, GPR82, GNAQ, MTX1, NME3, SIN3B, DENND1B, SH2D3C, GPX7, MRPL47, PPP6R3, USP18, FKBP3, TECTA, TMEM14C, ACTR1B, USP21, ZNF703, UBE2C, ZNF485, ARID5B, HYI, RASSF4, ACSS1, CSKMT, ATP6V1H, C1QTNF6, RNF166, PRF1, C2, PNOC, AHCYL2, PFKFB2

Column: ART-78-1961-s001.pdf-99-RPL26
Genes (60): SELL, SLC25A37, FBXL15, CDT1, VPS33A, YWHAZ, SHISA5, DUS2, ENGASE, ACTR1A, KIAA0930, SPRY1, CALCOCO1, MIMS2, TSPO, TMEM80, MEF2C, MPP7, LOC124904411, NRXN2, OAS3, RETREG1, EIF4B, BANK1, MTCL2, EIF3L, FBF1, SLC35F3, TAFA1, ZNF254, LGR4, MUC1, DIS3L, MAIP1, IL1RAP, SCAI, OS9, SEC16B, NPIPA2, SH2D1B, TMEM42, NETO2, HPGD, ANKRD22, SGCB, ST8SIA4, RRN3, DGAT1, ERG28, MYEF2, HSP90B1, THRB, GLRX3, USP14, RABGAP1L, SFPQ, NDUFS1, HSPBAP1, CYP51A1, ABHD17C

Column: ART-78-1961-s001.pdf-100-DPP3
Genes (60): CDC42SE1, UNC5CL, LRRC42, PTPRJ, VAV2, PGAP3, ZNF549, YPEL1, TIMM8B, BROX, PTPN12, IKBKE, PRKAR2B, ZNF333, HMGCS1, RMI2, GYG1, HSD17B10, CRIP1, MRE11, PDIA6, MGST3, ISOC2, SLC38A10, SMIM3, GP9, NOTCH2, SH2B2, NUDT3, HSP90AA1, ENPP4, CD55, LYPD5, RCN3, PAIP2B, MARCHF8, PML, FANCD2, RSAD1, SPIRE2, PYROXD2, SUSD1, ZNF561, FUZ, RPS27, ETFA, APOL4, ZNF609, CFAP97, TNFRSF10D, FURIN, TMOD3, CGAS, APIP, PTCD3, ZNF517, SLA, LYAR, PSMB8, RAB1B

Column: ART-78-1961-s001.pdf-101-NDE1
Genes (60): SASH1, FN1, FIGNL1, P2RY1, RSU1, IGFBP4, DDX18, RAD23A, SIGLEC16, PSMD7, KHDC4, FAAP24, SYNCRIP, ATP5PD, PPP1R3G, SRSF12, C5AR2, LIMD1, PDE8B, MIB1, LIN9, EMILIN2, SLC38A1, DHRS12, NCBP3, ROMO1, RPL36A, ZNF586, TTC31, RASA4B, GPX3, DGKE, SEC61G, PNPLA8, NIBAN2, PPWD1, MGST1, MLYCD, RP2, GPRC5B, RASGEF1A, BPNT2, H4C12, PHF11, EVI2A, COA6, ATP7A, ENC1, ZSCAN21, ORMDL2, CSF1R, NBPF14, CLTA, NDUFC2, SAMD9L, TBX21, MINPP1, CHST13, FAM114A1, SCN5A

Column: ART-78-1961-s001.pdf-102-HAL
Genes (59): CCL7, TRIM45, IGBP1, FN3KRP, PKP2, RPS6KC1, SHF, POGLUT3, ZNF287, CXCL5, INO80B, SAMSN1, HAUS5, CORO1C, CPED1, GBP1, ETS2, WDR4, TNRC6B, PPCDC, SNTB2, MAS1, PCNP, ANKS3, COL9A2, ABRAXAS1, ZNF652, ATRIP, CASR, SLC3A1, HAVCR2, CNNM3, SLC25A43, TUT1, BAG6, ARID3A, UBE2L6, DIP2B, AHNAK, FDPS, POLE3, RRP36, NUS1, NSMF, DNAJA1, BTN2A2, SCCPDH, HNRNPC, ZNF749, HAUS8, MBOAT1, SPATA6, CALHM6, NR3C2, TRIO, S1PR1, CAPNS1, PSMB3, GFRA2

Column: ART-78-1961-s001.pdf-103-GAS7
Genes (46): ERLIN1, FHL3, ATG5, SEC23B, CPE, MYH11, NUP43, ARPC1A, PLGRKT, CRY1, DICER1, DPP9, ITLN1, SPIDR, IGFBP2, ATP10A, RPN1, PTPRA, PIK3R6, DNAJC25, AP1S2, SEPTIN9, SP140, ETV7, CAPN15, BBS4, AP3D1, NISCH, SOX12, KLHDC2, GALK2, SEC24A, UBN2, SMARCD2, SLAMF1, TFPT, SWI5, ARHGAP22, KAT2A, TENM1, P2RY10, DUSP3, USB1, EIF4A2, HNRNPA3, ZNF141

Column: ART-78-1961-s001.pdf-104-CA5B
Genes (61): NUCB1, SERINC5, SIL1, ARGLU1, SLC35E2B, ARHGAP9, MINK1, PPP1CB, ERLEC1, MEX3B, ZNHIT1, OPHN1, CCDC51, CYFIP1, RPL34, ARPC5L, EIF4E3, AVPR2, SAR1B, SPSB3, LY96, RUNX1, BAG3, FCHO1, CCDC43, IFFO1, HELZ2, MYL6, MSMO1, ZC3H8, CATSPER1, CBFB, PAG1, RNF44, TACO1, SEC31B, CADM4, POLM, ALDH4A1, WSB2, TMPO, CAPZA1, NR2F6, WDR54, COMMD7, NFE2, SKA3, CYSTM1, WDR26, TXNIP, SEMA7A, SDR42E2, IRF7, ZFP28, CERK, RBL2, ACVR2A, GAB1, ACTR5, TMEM39B, PCDH12

Column: ART-78-1961-s001.pdf-105-SPRED1
Genes (60): AATF, SV2C, REV3L, TFRC, SEPHS2, ROBO3, ANKRA2, YKT6, TGIF2, HIPK2, HYCC2, CRELD2, CEP57, TRIM73, SFMBT1, PODXL2, ACTN4, SAMD9, PPM1F, HSD17B11, HYPK, TTF2, DRC7, NEURL2, MX2, JMJD7, NDUFB3, ETS1, ZNF8, ARL8B, PDSS1, MFF, SNX1, CD300A, SPATA31H1, OPN3, L3MBTL1, ABCA6, PLCB2, XYLB, SSTR2, COPZ2, SAR1A, CREBL2, PDE4DIP, GRN, FAM13A, ZNF121, FBXL20, RALGAPA2, USP32, RBMX, MAP3K12, HNRNPF, G6PD, SPMIP4, CCT5, BATF2, NOA1, GGA3

Column: ART-78-1961-s001.pdf-106-CAMK2B
Genes (61): C3, TREML1, SRGAP2, MEPCE, SNAP23, EPHB4, SLC29A4, ATP2B1, ACAD11, POU6F1, MXD4, WFS1, FOLR2, SLC25A25, ZNF577, STK36, DNAJC7, APOL6, GP1BB, PROC, ABCC2, NCAPD3, SNRPN, PCDHGB4, DNASE1, UBE2D1, ZNF573, CLPP, IGFBP5, ZDHHC7, MIS18BP1, ACSL4, ABCB9, ZNF420, SNX4, SLC16A7, GNG11, DTX4, ANKRD44, ACOT8, ATG2B, MAP3K21, HMG20B, PSME2, CSNK1G1, ZFP90, PTPN1, TLK2, HNRNPM, UBXN11, TMEM175, EMC8, FUCA1, PHOSPHO1, FBXO40, ZNF524, ARL4C, TXLNA, MZT2B, PTGER4, ZFP37

Column: ART-78-1961-s001.pdf-107-AFF3
Genes (56): RPL17-C18orf32, FAM156A, DAPK1, CAMK2G, CMAS, SPDYE18, TTC19, SLC2A1, COL18A1, RAD1, EFCAB13, CD53, UQCRH, CLEC12A, AREG, GRAP2, TTC14, IL16, FUT7, CLN3, OSBPL1A, BNIP2, SLC25A46, SRRM2, ZNF304, SLC18A1, STING1, CD86, TMEM116, PMEPA1, NF1, ZKSCAN2, SPTBN1, IL17RA, NAIP, ABCB7, SRSF6, INTS2, PATL1, LIMS3, KCNE3, STK32C, TMEM143, ZNF366, RDH14, HNRNPLL, MYH9, KARS1, APOBEC2, KCNA3, ARHGAP32, ABLIM3, HEATR5B, CEP78, SYK, SPON2

Column: ART-78-1961-s001.pdf-108-EBLN3P
Genes (44): ITM2B, CAPN2, GPER1, ZNF160, GRAMD1C, B3GNT2, XPO6, INTS14, GGACT, SH3RF3, DUSP28, LILRB1, PIK3AP1, SYT17, TANC2, CPEB3, H2BC9, SDHA, SCFD1, TASP1, RHOT1, NARS2, YWHAG, RAB11FIP1, ZNF785, NFYB, PPP1R3B, ANKRD49, RPL21, OAZ2, INPP4A, MED24, NCOA6, LETM1, STK3, MATN1, NUP133, TIMM23, NDUFS6, PGM5, MVD, BOLA2, SNUPN, RNF103-CHMP3

Column: ART-78-1961-s001.pdf-109-Table_7B
Genes (65): JAK3, KIF22, TMEM154, SLC1A3, HOXA10, DPEP2, SRI, GAS6, SMIM10, NCOA7, SH3PXD2B, CACNA2D3, HOXA9, LIMK2, CD1C, FAM89A, RNASE2, FKBP5, DYSF, FAM20A, RNASE3, PIM1, DSE, GSR, NIBAN1, TPPP3, FAAH, CLU, WASF1, NHS, AGFG1, CDIP1, ACSL1, GCLM, GGTA1, RAB13, AKR1B1, MCTP2, AK4, CD63, C1QA, ADGRE3, GNG10, FLVCR2, LAIR1, MFGE8, C1QB, DHCR24, FCGR1A, IMPDH2, PID1, RHOBTB3, MS4A4A, PLAC8, TMT1B, FZD5, ZDHHC1, LHFPL2, C1QC, KREMEN1, PFKP, CLEC17A, TMEM150A, IL1R2, B4GALT5

Column: ART-78-1961-s001.pdf-110-GK
Genes (68): TNIP2, SNED1, ADCY3, TCN2, SVIP, ZNF395, PLIN3, VAMP5, PLCB1, GLUL, RGL1, BAIAP2, CD163, KCTD14, SBNO2, COL9A2, HLX, GBP1, UPP1, CD4, FERMT3, CLMB, SQOR, COQ8A, RBMS1, STAT3, CBX7, SMAD1, KCNJ2, ITGA7, NHERF1, SRGAP1, SORT1, PLD4, CPAMD8, ARL4A, ELK3, EEPD1, LRRC36, FCGBP, CALM3, CREB5, CCDC170, PAQR7, TIFA, ITGA1, CAMK1, S100A9, SAR1B, ITGB7, GRB10, ERO1A, TPM4, TCP11L2, POMP, SRSF8, RAB37, S100A8, BATF, SPRY1, DRAM1, LDHA, ENO1, MAP3K6, FN1, UBE2J1, ASPH, TRIM25

Column: ART-78-1961-s001.pdf-111-ZDHHC20
Genes (68): BMAL2, ASGR2, STOM, GRB2, ADAMTS5, LILRB4, CNFN, SEC24D, CHCHD7, CCDC50, TYMP, TROAP, OLIG1, SDC4, PARP9, WLS, SRPK2, SPN, MEGF6, SH3GLB1, BAG3, SNTB1, SLC26A8, VWA5A, COPG1, SLAMF7, CD38, FANCD2, LAP3, FBXO9, SEC61B, ADAMTS2, IFI16, COA6, VPS9D1, CXCL10, ANKRD22, SCARB1, CD82, DNAJA1, RTN1, FLOT1, MYD88, RFXANK, ALCAM, DUSP3, OGFRL1, CST7, ACSM3, CR1, ZNF358, TBC1D22B, NLRC5, SWAP70, MYOF, SLC39A8, TPST1, EPHX1, SEZ6L, CCND3, RASSF1, CXCL3, MAP4K1, PSMC2, GAPDH, SOCS3, NDUFV2, PNPLA8

Column: ART-78-1961-s001.pdf-112-C2
Genes (70): CNIH4, TOP1, HGSNAT, UBE2K, FBXO6, CRTAP, ACTR10, GHRL, SULF2, FPR2, CAPZA1, CDK5, FMO5, JMJD6, H2AJ, POLE3, ACTB, FYB1, STON2, P2RY1, ADM, ACTR1A, SH2D4A, MTHFD2, UBE2L3, APOL4, SQLE, LTBR, ARID5B, SIN3B, GBP5, THG1L, GCNT1, PTPN2, CYP27A1, FAM229A, GLDN, TNFSF8, SLCO4A1, FNDC3B, SGCB, FYRD1, BEX3, SEC24A, TAP1, PTPRJ, DST, NAP1L1, GPR84, IGFBP7, AMIGO2, ENPP2, GPX3, PNP, ARPC5L, FMN1, SLC38A1, ATP6V1H, DCUN1D4, WDR91, RNASE1, CFL1, TRMT6, FCGRT, ATP6V1C1, SRP54, NT5C2, PSMA3, FDFT1, PPOX

Column: ART-78-1961-s001.pdf-113-BIRC5
Genes (64): PLEKHG3, CTSA, SP100, IL10RB, SRGAP3, CTSL, ZBTB4, CYSLTR2, MYL6B, KLF12, AMT, ALPK1, ARAP3, DNAAF1, TMEM14C, MOB1A, ANXA4, BLOC1S1, IRF4, ORAI2, RIT1, ARL8B, HMGB2, MARCHF3, NDC1, GSTO1, PROS1, KBTBD11, CD244, KLHDC7B, SLPI, PTP4A3, IDH1, CENPF, LMNB1, ACYP2, SLC2A4RG, ARHGAP18, RHOH, R3HDM4, RBP4, SLC29A1, RBM6, HAPLN3, ACSL3, RFC3, BATF2, RAB11FIP5, SYTL3, CASP7, CHTF18, FAM241A, NFATC2IP, COPZ2, ALKBH2, TMEM106A, KAT2A, VIPR1, PRMT9, ADAM9, MT2A, TARS1, ITGA2B, UBE2F

Column: ART-78-1961-s001.pdf-114-PAIP2B
Genes (68): RAD23B, CD300LF, TIPE3, IL4R, ODF2, SMPDL3A, CARS1, ATG3, MVP, TMED8, HPGD, DAB2, KIFC3, MCM7, ERLIN1, ABI2, HNRNPD, TNFRSF1A, PLSCR1, PHC2, PKM, TCP1, MAPK14, ARHGEF40, SLC37A2, HRH2, ZNF783, XPNPEP1, GNA15, MKNK1, NDRG2, NDST2, ELOC, ANGPT1, MPP7, IFNGR2, SSBP2, CWF19L2, PSMD1, GGT7, LYAR, GM2A, ACTR2, BCL2A1, IL27, PDE7B, ITPKC, MINK1, ANXA3, PPP2CA, IRF7, CEMIP2, RPGRIP1, OSBPL1A, ATP6V1A, IFI27, PTK2B, UBE2D1, ABRAXAS1, KLHDC8B, TXN, ACOX2, SNX29, PLIN2, RNF125, STBD1, ISY1, CHMP5

Column: ART-78-1961-s001.pdf-115-DOCK1
Genes (63): PDE3B, STAB1, FKBP15, APOL1, SIL1, VSIG4, PTTG1, REV3L, LGALS3BP, ATP6V1E1, ZMYND11, DAAM2, PALM2AKAP2, SOX4, BLM, COPB1, ENHO, PARP2, YIPF1, ZNF664, CSF3R, PTPN1, ACCS, TTC3, RAB1A, CROCC2, NEURL1, ARF1, HSPA4, NDUFB9, PPP1R3B, CCSAP, CTSD, C1RL, ARF4, DIP2A, TCIRG1, COX8A, TRAPPC6A, LY96, XYLT1, CDC42EP1, PTPN4, SIAE, GPER1, SIRPD, GOLM1, ARCN1, ANKRD28, NEDD4L, SLC18B1, DNAJC10, HPRT1, IFITM3, TMC8, CHRAC1, ARL4C, ADGRA2, CCR2, ST20-MTHFS, RRAGA, SAXO6, RPS6KA5

Column: ART-78-1961-s001.pdf-116-RCN3
Genes (65): ETV7, RAB4A, NRN1, SREBF2, ORMDL2, PHF21A, TBC1D10C, CLK4, PGK1, CTSB, PCLAF, CYBRD1, PSMD11, RAC1, NBPF14, DTX3L, TPST2, TMEM43, LDLR, EAF1, GRK5, TBC1D9, CD1D, NRIP3, TIGD3, MTURN, TMEM42, TMEM243, BCAT1, FAM110A, MB21D2, CEACAM19, NACC1, F11R, RAB5A, CUL1, MARCHF1, IFITM2, EPSTI1, GARRE1, RALGAPA2, ENGASE, RAB40B, ATG16L2, F5, PDIK1L, ZBED3, ACTR1B, ZNF366, PEX14, HACD4, ATP2B1, AQP9, MBOAT2, GASK1B, SMIM15, SAP30, ULK2, HNMT, RPL36A, SEL1L3, TOX4, NDUFB3, PXK, SRPK1

Column: ART-78-1961-s001.pdf-117-SENP7
Genes (65): KLHL2, MT1G, BCL11A, KCNMA1, ZNF770, AKAP9, ADGRG3, EBI3, STX5, ANXA2R, ATP6V1D, IDO1, MYL12B, TNFSF10, AFF3, ZG16B, PPM1F, CCDC14, SAMD9L, HRAS, ANXA2, ALOX15B, TIMM17A, SLC31A2, SLC2A8, ZNF266, TBC1D10A, LRRC59, RIPOR2, PSMA7, PNISR, MS4A14, TCF4, ZNF736, CBFA2T3, PSME3, NT5DC1, EFHD2, TPCN1, INTS14, CRIP1, SERPING1, RNF6, NAPA, IFIT3, IFI35, MXI1, KIAA0040, TGM2, TDRD9, FABP5, NUS1, LAMB2, POLM, CAMK1D, STK17A, IFITM1, CSMD1, RHBDD3, GCA, ST13, ABAT, CD2BP2, S100A12, SRSF3

Column: ART-78-1961-s001.pdf-118-SH2B2
Genes (61): IER5L, DTX4, LSM8, FOSL1, ZNF581, COPB2, TEX54, NFE2, MRPL47, RELL1, SLC7A5, PPP4C, GCLC, GYG1, SURF6, OGT, FCHO1, CENPT, AREG, GNLY, UQCRH, DDX20, APBA1, SIGLEC16, TSPAN32, FAS, USP18, CNDP2, EIF4EBP3, PSMA4, DEK, CYP2S1, SNX6, ZSCAN12, RAB5IF, UTP11, SOWAHC, SCD, SNRPN, GAS2L1, LILRB1, CASS4, GPR155, APOL2, NEMP1, ABTB1, NUP85, PGAM1, SFT2D2, GRN, HNRNPF, TMEM170B, CPE, CLIC1, AHCYL2, RETREG1, SPTLC2, CSNK1A1, ARHGAP32, H1-2, USB1

Column: ART-78-1961-s001.pdf-119-SEC23B
Genes (63): IL11RA, ACAP1, P4HA1, FCER1A, LPAR6, RBM4, NT5DC2, HNRNPA2B1, CROCC, GBP2, DPM1, DAGLA, RASSF4, IL10RA, IQCN, ZSCAN9, PSMC6, PTTG1IP, TRMT1, MT1F, STARD4, DOCK4, ARF3, CLTC, TSLIG3A, ATP8A1, DLEU7, CCND2, NMT2, GBA1, DGCR8, WDPCP, PTGFRN, OASL, PSMB8, SOD2, ACP2, NMI, VPS29, LGR4, NACC2, FPR1, IL15RA, WDR54, ALAS1, MARCHF9, REPIN1, CHAF1A, ITGAM, HSD3B7, TMEM167A, CDC42SE1, G6PD, DENND11, POLI, ARGLU1, LIPN, TMIGD3, PGD, CTSF, CEP126, DNAJB11, PDE4D

Column: ART-78-1961-s001.pdf-120-XRN1
Genes (63): TPMT, ACAA1, PIK3AP1, MYCL, GNG7, CHML, SNX1, AIM2, C9orf78, AMPH, ZNF185, RSAD1, SLC25A45, H2AC25, TMEM120B, CYB5A, FAM124A, TOE1, CDS2, MPP1, PATZ1, NUDT16, CGAS, LOXL1, ZMYM6, MXD1, ZNF551, EHD1, STAT5A, LCP2, NECTIN2, RNF185, RAB10, FCMR, SGTB, MAP3K7CL, GNB4, NUPR1, B3GNT2, NDUFA7, CYFIP1, CYP51A1, PANX1, SPSB3, NAIP, NEDD9, CD180, CD37, HIBADH, ARSG, GMIP, PDCD1LG2, ERI1, GIMAP5, MARCHF8, MANBA, CAPN1, ATP11C, PPP1R3G, PARP11, IDE, SESN3, VPS4B

Column: ART-78-1961-s001.pdf-121-OTUD1
Genes (61): NFIL3, RASAL3, DHFR2, STAP1, ZMAT1, XYLB, CHSY1, NAAA, KRAS, RXRA, THAP11, ARL14EP, INKA2, VTI1A, CUEDC2, TMEM8B, HP, ADGRD1, IBA57, HHAT, TSPAN14, LGALS1, MRPL22, CKAP2, CMTM2, HEATR5B, CDC42BPA, RAB39A, TXNDC16, LARP4, APOBEC2, CD53, CDH23, RHBDF2, RAB6A, TSG101, CHMP2A, ARPC1A, IFIH1, ALDH18A1, BLVRA, ZBTB6, PNMA5, TFAP4, LTA4H, MIS18A, SECTM1, KIF13B, ACAT2, UBE2D4, RPH3A, MYL12A, SLC35F3, PSMB2, PELI3, HDLBP, SERPINB1, CYB5D2, TRAK1, CCL7, DHCR7
